Gene lists read by software from the paper's tables and supplementary files (Rummagene). Names were converted to human gene symbols, whatever the organism studied; row order is not kept.

Genes (1507): AAK1 AAMDC AARS1 AASDHPPT AATF ABCF1 ABCF2 ABRAXAS2 ABT1 ACAA1 ACACA ACADM ACAT1 ACAT2 ACIN1 ACLY ACO2 ACOT7 ACTA1 ACTB ACTN4 ACTR1A ACTR6 ADD1 ADD3 ADNP ADPRS ADRM1 ADSL ADSS2 AFDN AGAP3 AGPS AHCTF1 AHCY AHSA1 AIFM1 AIMP1 AIMP2 AIP AK1 AK2 AKAP13 AKAP9 ALDH18A1 ALDH9A1 ALDOA ALKBH5 ALYREF AMOT ANAPC1 ANKRD11 ANLN ANP32A ANP32E ANXA1 ANXA2 ANXA5 ANXA6 AP3D1 APEX1 API5 APRT ARFGAP2 ARFIP1 ARG2 ARGLU1 ARHGAP8 ARHGDIA ARHGEF2 ARID3A ARID3B ARL6IP4 ARL6IP6 ARLN ARMC1 ARPC4 ARPC5 ARRB1 ASS1 ATAD3A ATAD5 ATG3 ATIC ATP1A1 ATP2A1 ATP2A2 ATP5F1A ATP5F1B ATP5IF1 ATP5ME ATP5MJ ATP5PB ATP5PO ATP6AP1 ATP6V1A ATP6V1B2 ATP6V1D ATP6V1E1 ATP6V1G1 ATXN2 ATXN2L AUP1 AURKB BAG6 BAIAP2 BAIAP2L1 BANF1 BAX BAZ1A BBX BCAP31 BCLAF1 BDH2 BKGD BLVRA BMS1 BOD1L1 BPIFB1 BPTF BRD2 BRD4 BRD8 BRIX1 BUD13 BYSL BZW1 BZW2 C11orf98 C19orf53 C1QBP C1orf122 C1orf174 C1orf35 C1orf52 C4BPB C5orf24 CA2 CAAP1 CACTIN CACYBP CAD CALD1 CALM1 CALR CALU CAMLG CAND1 CANX CAP1 CAPN1 CAPN2 CAPZA1 CAPZA2 CARM1 CASP3 CAT CBLL1 CBR1 CBR3 CBX2 CBX3 CBX4 CBX8 CC2D1A CCAR1 CCAR2 CCDC124 CCDC137 CCDC43 CCDC47 CCDC59 CCDC71 CCDC86 CCNA2 CCNB1 CCNB2 CCNL2 CCNT1 CCT2 CCT3 CCT4 CCT5 CCT6A CCT7 CCT8 CD99 CDC27 CDC40 CDC42 CDC5L CDC73 CDCA2 CDCA5 CDCA8 CDK1 CDK12 CDK2 CDK4 CDK5 CDKN2AIP CDV3 CEBPZ CENPT CENPU CENPV CEP170 CEP350 CERS2 CFDP1 CFL1 CGGBP1 CHAF1B CHAMP1 CHCHD3 CHD1 CHD1L CHD4 CHD8 CHID1 CHMP2B CHMP4B CHRAC1 CHTOP CIAO2B CIAPIN1 CIRBP CISD3 CIZ1 CKAP4 CKB CKM CKMT1A CLASP2 CLIC1 CLN6 CLPTM1 CLTC CMAS CMBL CMTM7 CNN2 CNN3 CNOT1 CNOT12 COA3 COG1 COG3 COIL COLGALT1 COPA COPB1 COPG1 COPS3 COX4I1 COX5A COX6C CPNE6 CPPED1 CPS1 CPSF6 CPT1A CREBBP CSDE1 CSE1L CSNK1E CSNK2A2 CSNK2A3 CSTF2 CSTF3 CTBP2 CTDSPL2 CTNNA1 CTNNB1 CTNNBL1 CTTN CUL4A CUX1 CWC22 CWC25 CWC27 CWF19L2 CYB5B CYRIB DARS1 DARS2 DBN1 DCAF13 DCPS DCTN2 DCTN4 DCTPP1 DDOST DDX10 DDX17 DDX18 DDX19A DDX20 DDX21 DDX23 DDX24 DDX27 DDX28 DDX39B DDX3X DDX42 DDX46 DDX47 DDX5 DDX50 DDX51 DDX54 DDX56 DEK DHCR7 DHX15 DHX16 DHX29 DHX36 DHX38 DHX9 DIAPH2 DIDO1 DIS3 DKC1 DLD DLGAP5 DNAJB1 DNAJC1 DNAJC17 DNAJC2 DNAJC8 DNPH1 DNTTIP2 DOCK7 DPF2 DPH5 DPYSL2 DRG1 DSG2 DTD1 DUS3L DUT DVL1 DVL2 DVL3 DYNC1H1 DYNC1I2 EBNA1BP2 EBP ECH1 ECHS1 EDF1 EDRF1 EEF1A1 EEF1A2 EEF1B2 EEF1E1 EEF1G EEF2 EFHD2 EFTUD2 EHMT2 EIF1AY EIF2B3 EIF2B5 EIF2S2 EIF2S3B EIF3A EIF3B EIF3C EIF3D EIF3E EIF3H EIF3I EIF3J EIF4A1 EIF4A3 EIF4B EIF4G1 EIF4G2 EIF4H EIF5 EIF5A EIF5B ELAC2 ELAVL1 ELF1 ELOA EMC4 EMC6 EMD EMG1 EMSY ENGASE ENO1 ENO3 ENSA EPB41 EPB41L2 EPB41L3 EPM2AIP1 EPPK1 EPRS1 ERH ESF1 ESS2 ESYT1 ETF1 ETFB EXOC4 EXOC6B EXOC8 EXOSC10 EXOSC3 EXOSC4 EXOSC6 EXOSC8 EYA3 EZR F8A1 FADS1 FAM120A FAM133A FAM13B FAM162A FAM32A FAM50A FAM50B FARSA FASN FASTKD4 FAU FBL FEN1 FH FIP1L1 FKBP10 FKBP4 FLII FLNA FLNB FLVCR1 FLYWCH2 FNBP4 FOXK1 FOXK2 FRG1 FSAF1 FTSJ3 FUBP1 FUBP3 FUNDC2 FUS FXR2 FYRD1 FYTTD1 G3BP1 G6PD GADD45GIP1 GALK1 GAN GANAB GAPDH GART GATAD2A GATAD2B GCDH GCLM GCN1 GDI1 GDI2 GET4 GINS4 GKAP1 GLMN GLRX3 GLUL GLYR1 GMPS GNAI3 GNAS GNG12 GNG2 GNL1 GNL2 GNL3 GOLPH3L GOSR1 GPALPP1 GPATCH1 GPATCH2 GPATCH4 GPBP1 GPC4 GPHN GPI GPKOW GPN1 GPS2 GSR GSS GSTP1 GTF2E2 GTF2F1 GTF2F2 GTF2I GTF3C1 GTF3C5 GTPBP4 GTSE1 H1-0 H1-10 H1-2 H1-3 H1-4 H2AC11 H2AC20 H2AX H2AZ1 H2BC11 H2BC13 H2BC15 H2BC17 H2BC21 H2BC26 H2BC5 H3C15 H4C1 HADH HADHB HARS1 HAT1 HAX1 HBA1 HBB HCFC1 HDAC1 HDDC3 HDGFL2 HDLBP HEATR6 HECTD1 HGS HIBCH HIC2 HIGD1A HINT1 HLTF HMGA1 HMGA2 HMGB1 HMGB3 HMGN1 HMGN2 HMGN3 HMGN4 HMGXB4 HMOX2 HNRNPA0 HNRNPA1 HNRNPA2B1 HNRNPA3 HNRNPC HNRNPD HNRNPF HNRNPH1 HNRNPK HNRNPL HNRNPM HNRNPR HNRNPU HNRNPUL2 HOXA5 HOXC13 HP1BP3 HRNR HSD17B4 HSP90AA1 HSP90AB1 HSP90B1 HSPA12A HSPA1A HSPA4 HSPA4L HSPA5 HSPA8 HSPA9 HSPD1 HSPH1 HTATSF1 HUWE1 IARS1 IGF2BP1 IGF2BP3 IK ILF2 ILF3 ILKAP IMMT IMP3 IMPDH2 INCENP INO80C INTS1 INTS12 INTS3 INTS7 IPO5 IQGAP1 IRS4 ISG20L2 IWS1 JPH1 JPT1 JPT2 KARS1 KCTD3 KDM3B KDM4B KHDRBS1 KHSRP KIAA1143 KIF11 KIF20A KIF20B KIF23 KIF4A KIF5B KIN KMT2A KNOP1 KPNA1 KPNA2 KPNA3 KPNA4 KPNA5 KPNA6 KPNB1 KRAS KRI1 KRR1 KTN1 LAMTOR1 LAMTOR3 LAP3 LARP1 LARS1 LDHA LDHB LEMD3 LENG1 LGALS1 LIN54 LIN9 LLGL1 LMAN1 LMNA LMNB1 LMNB2 LRCH4 LRIF1 LRRC40 LRRC47 LRRC59 LRWD1 LTF LTV1 LUC7L LUC7L2 LUZP1 LYAR LYPLAL1 LYZ LZTR1 MACF1 MACROH2A1 MACROH2A2 MAGED2 MAGOHB MAP2K7 MAP4 MAP4K4 MAP7D3 MAP9 MAPK1 MAPK3 MAPKAPK2 MAPRE1 MAPRE2 MAST3 MAT2A MAT2B MATR3 MCCC1 MCM2 MCM3 MCM5 MCM6 MCM7 MCMBP MDC1 MDH1 MDH2 MECOM MED1 MED20 MED26 METTL1 METTL2A METTL2B MFAP1 MGA MIA3 MIF MKI67 MLF1 MLLT6 MLXIPL MOGS MORF4L2 MPG MPHOSPH10 MPHOSPH8 MPLKIP MRE11 MRPL11 MRPL14 MRPL15 MRPL2 MRPL20 MRPL33 MRPL34 MRPL4 MRPL45 MRPL55 MRPS16 MRPS18B MRPS25 MRPS28 MRPS33 MRPS34 MRPS5 MSH3 MSH6 MSN MTA1 MTA2 MTCH1 MTCL1 MTDH MTHFD1 MTHFS MTREX MUC5B MXRA7 MYBBP1A MYBL2 MYH10 MYH4 MYH9 MYL11 MYL12B MYL6 MYO1C MYO1D MYO9B MZT2B NAA15 NAA50 NAE1 NAP1L4 NASP NBN NCAPD2 NCAPG NCBP2 NCBP3 NCLN NCOR1 NDC1 NDRG1 NDUFA7 NDUFB1 NDUFB10 NDUFB4 NDUFB6 NDUFB7 NDUFS1 NDUFS2 NEB NEDD1 NEDD8 NELFA NELFE NEMF NHP2 NIFK NIPSNAP1 NIPSNAP2 NKAP NKAPD1 NKRF NME1 NME2 NMT1 NOB1 NOC2L NOC3L NOL7 NOL8 NOLC1 NONO NOP10 NOP14 NOP16 NOP2 NOP53 NOP56 NOP58 NOSIP NPAT NPEPPS NPM1 NPM3 NSA2 NSD1 NSD3 NSDHL NSF NSMCE3 NSRP1 NTMT1 NTPCR NUCKS1 NUCLEOLIN NUDC NUFIP1 NUFIP2 NUMA1 NUP107 NUP133 NUP153 NUP155 NUP214 NUP35 NUP50 NUP85 NUSAP1 NVL NXF1 OCIAD1 OCLN OGT ORC2 ORC6 OSBPL6 OSBPL8 OXA1L P4HB PA2G4 PABIR2 PABPN1 PACSIN3 PAFAH1B3 PAICS PAK2 PARG PARL PARP1 PBRM1 PC PCCA PCLAF PCNA PCNP PCYT1A PDAP1 PDCD11 PDCD6IP PDHB PDIA3 PDIA6 PDLIM1 PDS5A PEBP1 PES1 PFAS PFKL PFKP PFN1 PFN2 PGAM1 PGAM5 PGD PGK1 PGM1 PHACTR4 PHB1 PHB2 PHF14 PHF2 PHF23 PHF3 PHF6 PHF8 PHGDH PHIP PI4K2A PICALM PIMREG PIN1 PIN4 PINX1 PIP4K2A PIP4K2C PITPNB PITRM1 PKM PKN2 PKP2 PLCB3 PLEC PLEKHF1 PLK1 PLRG1 PLS3 PMP2 PMPCB PNKD PNN PNPT1 POLB POLDIP2 POLDIP3 POLE3 POLR1A POLR1C POLR1D POLR1E POLR1G POLR2B POLR3D POM121 POP1 POP7 PPA1 PPAN PPIA PPIB PPIL2 PPM1G PPP1CA PPP1CB PPP1CC PPP1R10 PPP1R14B PPP1R7 PPP1R8 PPP2R1A PPP2R2A PPWD1 PRC1 PRCC PRDX1 PRDX3 PRDX4 PRDX5 PRDX6 PRKDC PRKRA PRMT5 PROSER2 PRPF3 PRPF31 PRPF38A PRPF4 PRPF40A PRPF6 PRPF8 PRRC2B PRRC2C PRSS1 PRSS3 PSAT1 PSIP1 PSMA1 PSMA2 PSMA5 PSMB4 PSMB6 PSMC2 PSMC3 PSMC5 PSMD10 PSMD11 PSMD2 PSMD6 PSME1 PSME2 PSME3 PSMF1 PTBP1 PTEN PTGES3 PTMA PTPA PTPN11 PTTG1 PUF60 PUM1 PUS1 PYCR1 PYCR2 PYCR3 PYGB PYGL PYM1 QDPR QKI QTRT1 RAB11FIP1 RAB11FIP2 RAB11FIP5 RABGGTB RABL6 RACGAP1 RACK1 RAD18 RAN RANBP10 RANBP3 RANGAP1 RBBP4 RBBP6 RBIS RBM10 RBM14 RBM15 RBM17 RBM19 RBM22 RBM25 RBM26 RBM27 RBM28 RBM3 RBM33 RBM34 RBM39 RBM42 RBM7 RBM8A RBMX RBMX2 RCC1 RCC2 RCN1 RDX REEP4 REPS1 RER1 REXO4 RFC5 RFX5 RIF1 RIMOC1 RIOK1 RNF169 RNF17 RNPC3 ROCK2 RP9 RPL10A RPL11 RPL12 RPL13 RPL13A RPL14 RPL15 RPL17 RPL18 RPL18A RPL19 RPL21 RPL22 RPL22L1 RPL23 RPL23A RPL24 RPL26 RPL26L1 RPL27 RPL27A RPL28 RPL29 RPL3 RPL30 RPL31 RPL32 RPL34 RPL35 RPL35A RPL36 RPL36A RPL36AL RPL37 RPL37A RPL38 RPL4 RPL5 RPL6 RPL7 RPL7A RPL8 RPL9 RPLP0 RPN1 RPN2 RPRD1A RPS10 RPS11 RPS12 RPS13 RPS14 RPS15 RPS15A RPS16 RPS17 RPS18 RPS19 RPS19BP1 RPS2 RPS20 RPS21 RPS23 RPS24 RPS25 RPS26 RPS27 RPS27A RPS29 RPS3 RPS3A RPS4X RPS5 RPS6 RPS6KA3 RPS7 RPS8 RPSA RRAGC RRBP1 RRP1 RRP12 RRP15 RRP1B RRP36 RRP8 RRS1 RSBN1L RSL1D1 RSL24D1 RSRC1 RSRC2 RTCB RTF2 RTN4 RTRAF RUVBL1 RUVBL2 S100A11 S100A4 S100A8 S100P SAE1 SAFB SAMD1 SAMHD1 SARNP SART1 SART3 SBDS SCAF1 SCAF11 SCAF8 SCAMP1 SCAMP2 SCAMP3 SCFD1 SCML2 SCO1 SDAD1 SDE2 SDHA SEC22B SEC23A SEC24B SEC31A SEC61B SEH1L SENP7 SEPHS1 SERBP1 SERF2 SERPINB6 SERPINH1 SETD3 SF1 SF3A1 SF3A2 SF3A3 SF3B1 SF3B2 SF3B3 SF3B6 SFN SFPQ SFSWAP SFTPA2 SFXN1 SH3PXD2B SHMT2 SIK3 SIN3A SLBP SLC16A1 SLC1A5 SLC25A11 SLC25A5 SLC25A6 SLC3A2 SLC7A5 SLIRP SLTM SLU7 SLX9 SMARCA4 SMARCD3 SMARCE1 SMC1A SMC2 SMC3 SMC4 SMG6 SMG9 SMN1 SMTN SMU1 SNAP23 SND1 SNRNP200 SNRNP40 SNRNP70 SNRPA1 SNRPB2 SNRPD2 SNRPE SNW1 SNX2 SNX5 SON SPAG7 SPCS2 SPEN SPTAN1 SPTBN1 SPTBN2 SPTY2D1 SRCAP SRM SRP14 SRP19 SRP9 SRPK1 SRPK2 SRPRB SRRM2 SRSF11 SRSF6 SSB SSR1 SSR3 SSR4 SSRP1 STEEP1 STIM1 STIP1 STMN1 STOML2 STT3A STX12 STX16 STX5 STXBP1 STXBP3 SUGP1 SUGP2 SUGT1 SUPT16H SUPT6H SURF6 SUZ12 SYNCRIP SYNJ2 TADA3 TAF3 TAF4 TAF8 TAF9 TAGLN2 TALDO1 TAOK1 TARDBP TARS1 TBC1D10B TBCA TBCE TBL3 TCERG1 TCF20 TCOF1 TCP1 TENT4B TFIP11 TFRC THOC2 THRAP3 THUMPD1 TIMELESS TIMM21 TIMM29 TIMM44 TKFC TKT TLN1 TMA16 TMA7 TMCO1 TMED10 TMED2 TMEM109 TMEM209 TMPO TMSB10 TMUB1 TMX1 TNIK TNNC2 TOMM20 TOMM22 TOMM34 TOMM70 TOP1 TOP2A TOR1AIP1 TOX4 TP53RK TPI1 TPM1 TPM2 TPP2 TPPP3 TPX2 TRABD TRAP1 TRIM28 TRIP12 TRIP4 TRIR TRMT1 TRMT5 TRUB1 TSEN2 TSPYL1 TSR1 TTC3 TTC4 TUBA1C TUBB TUBB4A TUBB4B TUFM TUT4 TUT7 TWF1 TWF2 TXLNG TXN TXNDC5 U2AF2 U2SURP UBA1 UBA2 UBE2C UBE2K UBE2L3 UBE2M UBE2S UBE2V1 UBE2V2 UBN1 UBN2 UBQLN1 UBTF UBXN4 UMPS UNG UPF3B UQCRC1 UQCRC2 UROD USO1 USP14 USP36 USP5 USP9X UTP11 UTP14A UTP18 UTP25 UTP3 VAMP3 VANGL1 VAPB VARS1 VAT1 VBP1 VCL VCP VDAC1 VDAC2 VMA12 VPS18 VPS26A VPS35 VPS51 VPS72 VTA1 VTI1B WAPL WARS1 WASF2 WBP11 WDHD1 WDR18 WDR4 WDR43 WDR5 WDR6 WDR70 WDR74 WDR82 WIZ WNK1 XPA XPNPEP1 XPO1 XPOT XRCC1 XRCC5 XRCC6 XRN2 YARS1 YARS2 YBX1 YEATS2 YIF1A YIPF5 YJU2B YTHDF1 YTHDF2 YWHAB YWHAE YWHAG YWHAH YWHAQ YWHAZ YY1AP1 ZBTB21 ZC3H11A ZC3H14 ZC3H15 ZC3H18 ZC3HAV1 ZC3HC1 ZCCHC10 ZCCHC12 ZCCHC3 ZFC3H1 ZFP91 ZFR ZMAT2 ZMYM2 ZMYM4 ZNF24 ZNF280C ZNF281 ZNF318 ZNF326 ZNF598 ZNF622 ZNF638 ZNF706 ZNG1B ZNHIT6 ZRANB2
Column: 18_2025_5943_MOESM3_ESM.xlsx-TDG-BIOID2-MS_in_HEK293T-geneName

Paper: PMC12748351
